Paper: PMC8901817 (part 3 of 3)
Gene lists read by software from the paper's tables and supplementary files (Rummagene). Names were converted to human gene symbols, whatever the organism studied; row order is not kept.

Column: 13238_2021_860_MOESM3_ESM.xls-Exo_VS_Veh_hPMSC-Symbol
Caption: Supplementary material 3 (XLS 740 kb)
Genes (2328): PABPC4L, MGLL, NOL4L, PYCARD, HYCC1, PTPN3, TMEM204, PGAP1, C1orf21, FNBP1L, NFE2, ZMYND8, CHRNA9, RPL36A, CHCHD2, CFD, ITGB1, DNASE1L1, NRP2, ZNF528, GTF2H2, GALNT14, ADRA1D, SOX9, SHROOM2, BZW2, CHL1, CPEB2, ARNT2, PLP1, GPT2, MYO1D, SPRED3, SQOR, CSMD2, TRAF3IP2, HACD1, ITGA1, FRYL, NFIX, IFT27, ADTRP, ACOX2, EMB, KCNIP3, FGD6, EPHA3, PRKD1, PCDHGB6, CRYZ, PLAUR, TBX2, UNC13A, TMEM92, MAN1C1, MEDAG, ALDH3B1, PTPRD, MRGPRF, PXN, RHOJ, SH3TC2, CCDC68, IL10RB, PRR5L, EGR1, NCAPG2, IFI27L2, KCNE4, NUSAP1, SLC44A1, IRX3, LY6E, IRAK2, FAM162B, FTL, NNAT, KCTD12, MMD, MYO18A, CAV2, POM121, FBXO4, OSGIN1, TPX2, TTK, TRIML2, HDAC4, HLA-C, CCZ1, MELTF, PNP, PROB1, INSIG1, PLEKHO2, TMEM200B, MCFD2, PRPSAP2, PFAS, SHB, CLEC2A, NCOA3, GFPT2, INHBA, TMEM151A, AGAP9, SLPI, GPR85, QPRT, CLSTN2, FBXL18, AP1S3, PCDHA4, DUSP10, MAP4K2, FAM222A, MYEF2, ITGA10, CAMK1G, BDNF, USP4, POMK, SLC8B1, TNFAIP2, PROSER3, USF3, CCNB2, IRF6, MAP1LC3A, DLX5, COL4A1, CYFIP2, KIF22, GRIK5, ZIC5, FOS, TLCD2, IGF2BP3, ADGRF4, NTPCR, UTP15, ATP6AP2, ADGRG2, CYP27A1, ZNF558, PSG5, ALS2CL, IL15RA, SH3RF2, CHN1, LRRC75B, LHX6, KYNU, PDGFD, SERPINB1, DCLK1, THEMIS2, NR2F1, COPZ2, OSR1, ADAMTS6, AGRN, CEP55, CACNG8, DRAXIN, CDYL2, PLOD1, SDC1, MSRB2, GEMIN8, ENC1, DGAT2, PPIC, VWA5A, KCNK12, PKDCC, ACYP1, SH2B3, SEMA3F, KLF4, ANGPTL4, SMIM13, NTN1, ISM1, PLA2G5, SYNM, CCDC150, SHF, JUP, COMT, PLA2G4A, ENO1, G6PD, WHRN, CDK1, STC1, SKA3, EVC2, IFFO2, SVEP1, MAP3K5, JADE1, COL22A1, ANLN, BOC, FGF13, RGN, ZNF525, MMP13, ATP6V1A, ALPK1, XDH, ARL4C, TSPEAR, NPAS3, AMOT, LRRK2, KCNN4, SUSD5, IGSF8, FOSL2, ZNF391, SIPA1L3, CHRM2, GLCE, RGCC, C2orf92, EPHA7, PCDHGA10, SERPINE1, TMEM140, MTHFD2L, LAMP5, PON2, TRIM4, PARD6G, FERMT1, LRP1, INSYN2B, CYP1B1, RRM2, MEX3A, PGM2, FBLN7, GPX3, GALNT16, SYTL2, LTB4R, ATP1B1, TENT5A, FBXL16, SCN2A, DPF3, C17orf67, IFNE, PTGER3, PLPP4, KIAA1549L, GUCY1B1, GLI2, DRC4, CCDC152, CYRIA, CHI3L1, ARRDC4, ADAMTS2, SLC29A2, STIM2, RHOBTB3, CACNA1C, GABRG3, PCDH7, THNSL2, MAMDC2, EGFL7, SELENOK, KIF11, EIF3C, DNMBP, SHANK3, GLIS2, ENKD1, BCL3, PLCH2, LSM4, NRGN, RIN2, F2RL1, HTATIP2, ZNF334, UCP2, ZBTB46, ORC6, WASHC3, RAPGEF3, NEGR1, ARSA, SLC40A1, CKAP2, RNF152, CHST10, PSD4, PFKP, RHBDF2, PPP1R13B, TFAP2C, MT1E, ADARB1, LMBRD1, CHST11, STEAP4, DIAPH3, LEPROT, BST1, FAM107B, GPR88, VMO1, GMDS, SIAE, TM4SF1, CKS1B, CD74, SGSH, MGAT1, CLMN, ZBTB47, OLFM2, MRPL15, ABCC3, AVPI1, ERFE, ACTG2, DARS2, SLIT3, OPCML, ZNF195, PCSK1N, LCOR, PTN, CD274, KLHL13, NTRK3, ACADS, CD63, PTH1R, B4GALNT4, CDK6, SAMHD1, SSBP2, ADCY4, NRN1, OSR2, ZNF503, POLR3A, MLPH, PTGES, NALCN, RNF112, PRPH2, CIP2A, DENND5B, HSD3B7, TNFSF12, C1QTNF1, ETV5, CEMIP, AHR, DDB2, OSTF1, RAB30, TRIM36, ECM1, PMAIP1, TLR4, PRDM5, B3GALNT1, RXFP1, GABRE, CD248, TNFRSF21, CLEC11A, PKIB, GPRC5A, AMIGO2, CACNA2D1, NRXN2, OXT, RAC3, FLRT2, DCC, MCM5, BHMT2, AKR1C2, PRKG2, PRSS12, ABLIM1, GGT5, ALPL, GLT8D2, PDZRN4, SNORC, ITGA3, CDCP1, ITGA2, FDX1, TMEM170B, HSF4, DCLK2, IGF1, ZNF248, ADH1B, DMAC1, TANK, SERINC2, TMTC1, NEK9, IL1B, MYLIP, CUTA, DGKG, A4GALT, GBP2, TMEM132D, FAM20A, QSOX1, CLCA2, RNASEH2A, CENPF, TMC6, CENPV, ZNF438, GAL3ST3, COL15A1, IFI6, KIF2C, SYT11, SYBU, CPXM1, TTLL5, ADAMTS5, SLCO3A1, HHAT, SLC7A14, ARSD, PLCD1, WNT5B, DSP, KCND2, ARFGEF3, COL14A1, CCNJL, ATP2B1, H2AC6, LIPA, TRAF3, TONSL, SORL1, RPS6KA1, PKNOX2, HOXB2, IGF2, GPR153, CADM1, RAB42, SLC25A43, ELN, PVR, CBX2, PDK1, ADGRL4, HGF, ANK3, COL9A3, USP11, CCND2, TRIM55, SERP2, SHOX2, INCENP, USPL1, DHCR24, CPAP, PCDHB15, NSUN5, ELFN2, TMEM156, DNAJC15, DNMT1, IL13RA1, AOX1, AOPEP, SPDL1, DCBLD1, PSD, RFC4, TMTC4, NAP1L3, NPIPA5, E2F1, TBX3, ASF1B, LMNB2, DPPA4, ASPM, ID1, PCDH18, EPHA4, GLI1, PTGR1, EYA4, FAIM2, MR1, WDFY2, NR4A2, BUB1, MSI2, GPC3, ATAD5, PTK2, EREG, CFH, FAM50B, MX1, PPP1R3C, CREB3L2, FAM20C, ZIC4, RTL8B, SGCD, CAT, FAM131B, SPATS2L, WIPI1, MCM2, FAM180A, SCRN2, CELF2, TRMT9B, VILL, CEP170, PCDHB10, VSTM5, CHRNA1, LRATD1, TIE1, MRPL17, TUSC1, CHPF, PAK3, STK26, POPDC1, PITX2, MORF4L2, SLC7A8, APLN, UBTD1, RNFT2, PALM, IGFBP4, FBLN5, RNF175, ZCCHC24, UACA, PWWP2B, CNTNAP2, SPTBN5, NTRK1, NALF1, MGAT3, PELI2, DMPK, EFEMP1, PCDHB14, LDLR, SLC25A23, SLC4A3, HES4, ADAM23, CD37, GPR3, CDC45, ARMH4, LGR4, IL11RA, SELENOP, SRPX2, KRTAP1-5, APBA2, MTFR2, PHF11, PITX1, NT5DC3, ENOX1, MEAK7, SLC27A3, CHRNE, MFSD6, SPINK5, VWCE, VWA1, MLLT11, SOD2, KRTAP1-1, FGF7, TRIB1, ALDH4A1, CCNB1, PLS3, GPX4, MAB21L2, DLST, ZBED4, ABTB3, TMPO, CCDC125, ABCA8, SCFD2, PMP22, UBE2C, CEBPZOS, PLSCR1, CARNMT1, RAB11FIP4, C1orf198, SOX21, GPCPD1, HMGA2, ITGB3BP, BARX1, TIMELESS, CROT, THAP3, ADAM33, TSPAN11, SH2D4A, CTSF, SQSTM1, UTP25, SMO, AHNAK2, ASXL3, ALKBH7, ST8SIA1, ACSS3, TEDC2, PPARGC1A, HR, HACD4, OSBPL6, PDE4D, NFE2L2, PRR14L, FANCD2, RGS14, PKIA, SNX21, POU3F1, FOXC2, SELENBP1, PHYHD1, CDC42EP3, GSC, EHBP1L1, TIMM23, CST3, CREBRF, IGSF1, XPO5, CD163L1, POU2F2, SKA1, CAPN2, SAT1, ATP10A, ARHGAP24, PDZD7, SHC2, FXYD6, TRAM1, MMP16, EBF3, MCM3, CLSPN, GSR, MASP1, CILP2, NET1, OTUD3, CDH11, CXCL12, PRSS35, SPECC1, SLC9A9, QRICH2, GABRA3, CYB5A, POLA1, COL7A1, HMCN1, TTC39B, CEP250, PRDM6, CLDN1, NPTXR, KLRF2, MYH15, SULF2, AKR1C3, ZGRF1, ERRFI1, APOBEC3G, BAG2, NFASC, TXNIP, MFAP4, ADCY5, SHISAL1, GTPBP3, PHKA1, ARHGAP11B, TXNRD2, CD14, PPFIA3, GAA, HSPA4L, MAPK13, TMEM119, MAD2L1, FAT3, OMD, VASH1, RPS6KL1, LYPLA1, VLDLR, CD4, LBP, LRAT, PTK2B, NUDT19, NMRK1, SOX17, MCTP1, PHKG1, SPTBN1, ACTA2, TACC2, HAND2, BRD2, GPC4, SCARB1, SLC45A3, IL7R, ZNF107, GLI3, CISH, IL18R1, DPY19L2, EPDR1, NTS, NQO1, GEN1, ATP7B, SPP1, CDC25A, MAF, LYVE1, WNT5A, ECSCR, PXK, BICD1, GPR132, VASN, ZSWIM5, DIP2B, TBX15, WNK4, ST8SIA4, F10, FRMD4A, RILPL2, METRNL, NRCAM, TNC, PBK, PRTFDC1, ADPRH, PIK3R3, RECK, SLC12A8, ARHGAP6, CBLN2, KLF7, POSTN, SLC39A8, ACP6, FOXL2NB, LRP1B, ADAMTS1, LMNTD2, MCM10, CRACR2A, NAB2, B4GALT6, CA5B, DSEL, FOXF2, GTSE1, FBXO32, ANKRD35, ZWINT, SPAG5, PLK1, COL12A1, GATA6, ZFYVE28, EPAS1, PWWP3B, DIPK1A, NTN4, MFSD1, TP53I13, NBL1, BRINP2, MEIS3, SPTBN2, C21orf58, FOXM1, STAR, KLF5, ACSL4, C18orf54, STK17B, COLEC12, VEPH1, TAPBPL, GAP43, CARMIL2, CD81, POLD1, NUAK1, NUPR1, PPARA, MT1M, AEBP1, SH2D3A, SGO1, PLA2R1, GATA2, PARP3, DIO2, SERTAD4, P2RX6, ADGRL1, CEP290, SLC30A1, STX1A, DHRS7, LPIN3, THBD, HLA-A, KCNG1, PELI1, MLXIP, DGKI, PKMYT1, NRK, MKX, FRRS1L, TNFRSF10D, AMIGO1, MEGF9, HAS3, LRIG3, WBP4, CNOT12, MLF1, EMCN, NR1H3, C1RL, DEPP1, SUSD3, THBS1, GSDMD, SRGN, EPHX1, HCN2, TRPV2, SLC16A5, HNMT, NDN, REEP6, BDKRB2, MOXD1, FAS, ZNF641, CDCA8, IGFBP2, FBLN1, TIMP1, ADAM19, KREMEN1, ARSG, ENGASE, RAB9A, PAX3, LZTS1, CRACD, PTPRK, NCEH1, TRAF1, PDGFRA, SYDE2, ASRGL1, ZNF667, L1CAM, KIAA1217, BAG1, TENM4, PRUNE2, HAAO, LIFR, SNCAIP, SLC1A3, INHBB, ARPC1B, CARD8, NPC1, QNG1, IQCJ-SCHIP1, LUM, FGFR1, NOMO2, FBLN2, PLAAT1, STRA6, TRNP1, SULF1, DKKL1, SOD3, PYGB, SNX18, PATJ, RARG, LIF, IL17RA, PHLDA2, C3orf18, XG, IFITM1, IQGAP3, FBXW4, SYNJ2, TOP2A, ACOT1, CEBPD, MEIS1, ARHGAP33, MDH1B, TARBP1, KCNQ3, CADPS2, CCDC86, CCDC184, C3, GPX1, MPP2, ASIC1, RASL11A, ACCS, FRMD4B, TMBIM1, SPATA13, COL4A2, EDNRB, MSH2, KRT8, B2M, RASSF8, PCDHB2, CALY, DNAJB2, PRC1, MDFI, RORB, SSC5D, TSPAN13, ISLR, PKIG, FAHD2B, DACT1, DSG2, HHIP, CSGALNACT1, ADGRL3, FBXO27, AIFM2, DACT3, LAMB2, IL11, CLU, SEC31B, SECTM1, TMED8, NR1D2, TPST1, HMGCR, IFITM3, MRAS, APCDD1, MYBL2, C1QL4, METTL25B, CTSK, GATA3, ARMC9, CYTH3, GSTM5, STK32B, BASP1, NASP, SCN9A, FSIP2, SLC38A5, RAPH1, CASP4, STOM, PIK3R1, FAM171A2, SPON1, AGA, PTGER4, DRP2, TET2, LTBR, VGF, CYP26B1, WDR54, SPINT1, SNAPC2, TRIM21, PGK1, GINS4, CSF1, PLCXD3, TRIM47, SLC2A1, RCAN2, GTF2IRD2, CYB561, PRR11, LRP4, MAPK8IP3, NCAPH, SAMD5, TRAM2, SFI1, SYTL5, GALNT17, CMYA5, PLEKHA1, RASGRF2, CPA4, CDC42EP2, KCNK15, APBB2, EBF2, BHLHE41, FSD1, TMEM229B, FOXD4L4, MXRA8, SLC16A6, PPP1R14A, CMIP, PCDHB12, ZNF793, DYSF, ARHGEF19, IFNGR1, F2RL2, TMEM154, VANGL2, IL1R1, BBS9, PRICKLE3, RFLNB, KIF3C, PAX9, XPNPEP2, FST, GAL3ST4, SLC15A3, SCUBE3, LAMA2, ANGPTL2, HDAC5, DDAH2, ENTPD6, EBI3, MET, PTTG1, ECT2, ICAM1, TTC39C, BMP4, TGM2, TSPOAP1, MGST1, KIFC1, ALS2, ADAMTS4, PLPP7, TOPBP1, DEPDC1B, HIBADH, HMGA1, GCNT1, BIRC7, PCDH19, MGAT5B, SCN4B, NDC1, RAD1, CITED2, GYG2, TNFRSF14, ANOS1, ACP2, SYT1, WDR62, ADCY9, FAM167A, TIPE1, KAZALD1, STK10, CHCHD10, NQO2, ATP6V0A1, PGM2L1, KIF21B, SEC61A2, SMURF2, SPINT2, AKR1C1, ZWILCH, LACC1, P3H2, CDH13, PARP9, SPATA20, COL21A1, GSTM2, MGME1, SYTL4, DMXL2, SMOC1, PSME1, TOM1L1, PRELP, C6orf132, UCHL1, TMEM220, DPYSL4, DCN, CDKN2B, LRBA, RAB3D, GRIN2D, XKR5, BUB1B, SHROOM1, STARD10, FAM167B, PCDHGA12, STAC, HSPB1, MTSS2, TFAP2B, CST1, GNG4, BNC1, RNF144A, MCM8, ZNF468, BMPER, MICA, CERS1, SOX11, HIC1, AFAP1L1, CDH2, ACHE, ANKRD45, LPAR1, PLA2G6, CREG1, TMEM121B, USP18, TOMM7, KNL1, MYSM1, PITPNM1, MDGA1, EPB41L3, INPP4B, UNC13B, SIX3, RAD51AP1, IGIP, SNAP25, SFMBT2, CABIN1, GRIA3, ZNF844, MYRF, ESPL1, NGF, CDC14B, PAPLN, TNNT1, MMP19, CENPU, CCDC9B, STATH, SLC25A37, CCN1, TOB1, POMT2, ALX1, PEAR1, VRK1, COL16A1, RAPGEFL1, TXNRD1, HFE, RGMA, KLF2, PCDHB13, AGPAT1, SOWAHD, RUNX2, IL27RA, STARD8, ATRAID, ARHGDIB, CISD3, MGP, DAPK2, FAM111A, DHX58, ANKRD53, GCNT2, VSTM4, SELENOW, CORO2A, CMKLR2, PCDHGA6, WDHD1, AKAP9, PFKFB3, NATD1, HIVEP3, FYCO1, PTGIS, MARCKSL1, MME, PDLIM3, DEPDC1, MAFB, TNFRSF25, P2RX4, TYW3, STEAP1B, ITGA8, OLFML3, LOXL4, PCDHB3, RCBTB2, NOL3, UBA7, ZNF280B, JAK3, SIPA1L2, C3orf52, LCTL, BRCA1, TMEM102, GINS1, BAALC, GPX7, NPAS2, CYB5R2, RIPK3, TRPA1, DLK1, TMEM130, HJURP, VIM, SP140, POC1A, EPHB6, NMNAT3, LSP1, TM4SF20, PCDH10, TALDO1, CARD6, LRRC32, F3, KIF14, CORO6, P4HA3, KPNA2, LITAF, SIK1, GPRC5C, RAP1GAP2, LRRN4CL, PODXL2, ROR2, WRN, MPP4, HOXB3, JAG1, ABCA6, COL5A1, PTPN22, SGMS2, RAD54L, ARHGEF38, SEMA4D, TMT1A, CLPB, KCNA1, LRRN1, SOX4, WNT9A, CCBE1, MAGEH1, INPP5F, ZC4H2, NR2F2, S100A6, PTPRO, CCDC8, CDK17, LXN, CTSO, ORC1, SYNPO, SELENOM, TRIM38, ANKRD36B, KLHL4, IRAK3, CENPM, LONRF2, CALHM5, SHANK2, IRF2, GSTM4, SFRP4, PCDHGA9, CDC50B, ERCC6L, DSC3, LTBP4, PODXL, DEPDC7, PPL, PCDHB5, TJP2, PIGL, ARID5B, HDAC9, SLC14A1, MGMT, GLDN, DMGDH, SLC20A1, CCND1, CIMAP1B, PLXNA2, DHRS3, NDNF, NXN, OGN, TTL, NTNG2, JUN, TUBB8, PDE12, PRXL2C, SAPCD2, ITPKB, INSRR, SLC37A2, PCDHGA5, CDH4, RECQL4, LAMB1, CMKLR1, SLC22A15, SEMA7A, PTPRJ, SHROOM3, SERPINB7, NKD2, LHX8, KIFC3, PDE4DIP, AGPAT5, ZNF697, CPVL, SPTLC3, FANCA, CXCL16, TWIST2, RND2, ARL4D, SERPINF1, ITGB8, S100A16, LMTK3, FRMD5, SLC35F2, HES1, XAF1, PLXNC1, CDK18, CTSZ, FJX1, TPT1, ITGA5, LIN28B, IQSEC2, SORCS2, DLGAP5, PGRMC1, STX1B, MMP11, FZD3, SEL1L3, XXYLT1, PCDHA12, MMP23B, FHL2, UHRF2, APBB1IP, IL6ST, CA11, MOK, PPAT, TIAM1, HIF1A, AFF2, HS3ST3B1, FNDC1, EEF1A2, EPHB3, SH3BP5, MCTP2, KBTBD11, SNRPN, PID1, ITGBL1, CERS4, E2F8, C1S, CNTN4, LSAMP, ZNF736, BEST1, CDCA4, PCDHAC2, PCDHB9, MMP17, GBGT1, TSPYL5, PXDN, RAB11FIP1, CXCL8, KIF23, ANKRD44, PAICS, ALDH3A1, SLC6A15, PLAU, HMMR, IRS2, TMCC3, ACOT7, CENPK, ASS1, DDIT3, SAP30, MAGEB17, TLE6, TBC1D2, CEP78, ARHGEF28, ZNF711, DNAJA4, APBA1, GDF15, MAP3K9, DIRAS3, MMP1, TNIK, PTPRF, PLEKHG4, PLAAT3, CENPO, SH3TC1, CYTL1, ACE, ADCY1, IL7, GAS1, ZNF853, LDLRAP1, FZD2, SMC4, OLFML2B, PER3, PSG4, ZNF521, ZNF280D, DOP1B, POLQ, RASSF4, TNFAIP6, TK1, PDE3A, LAYN, SACK1H, NECTIN3, ELFN1, SLC1A5, TRPV4, SDC4, PRRX2, DNER, CDC6, KRT18, GULP1, EPHX4, ANO9, CACNA1H, SNRPG, APLP1, FOSB, PTX3, SEMA6D, TDP1, STAT5A, CYP51A1, ADAMTS16, RBM47, POU6F1, STEAP1, GAS6, LOXL2, GRAMD2B, CHRDL1, PDGFC, NETO2, POLE, HMOX1, OXTR, KIF3A, RNF125, COTL1, STEAP2, ALDH3A2, SEMA6B, KCNK2, ADGRB2, ZNF350, SLC25A27, MYO7B, MT2A, SEC14L2, SPHK1, CUBN, NEFL, AKAP12, EYA1, GDNF, KIF20A, PFN2, FMOD, DCBLD2, TNS2, PROS1, LAMA1, SMIM43, LHFPL6, NDRG4, FBLL1, CARD16, SERPING1, ACVR2A, NAV1, PLPP1, VSTM2L, INMT, ADA2, APOE, KCNK6, MYLK, ADAMTSL4, RELT, DIPK1B, MEST, C11orf87, RPL22L1, IGFBP5, AQP3, APOBEC3B, AURKA, ZIC1, HELLS, SMS, MCL1, ALMS1, TNFRSF11B, COL5A3, BMF, L3MBTL3, TRO, RNF182, SLC5A12, SLC16A4, PTPRN, SLITRK5, CEP97, KIF16B, TRH, PLSCR4, CALB2, SREBF1, CLCN5, DLG1, NR4A1, PDE7B, LRRC3, CNIH2, OAS2, ADAMTS15, GK, IDNK, ANKRD1, HGH1, ZNF471, WEE1, FAM171B, BEGAIN, CPQ, EFNA5, NFATC4, IGF2BP1, PALM3, THY1, KIAA0930, FER1L6, MBOAT2, TNFSF9, SUPT3H, NUP155, KIF4A, GREM1, PRKG1, NLGN1, CHD7, FCGRT, ARHGEF5, CREB5, HSBP1L1, SSC4D, ID2, CASP1, GPR155, FLNB, SLC17A9, CRHBP, PTGFR, FZD8, GABRQ, PFKFB4, E2F7, NAAA, NOCT, MAPK8IP2, COQ8A, ECM2, ADGRA2, SERGEF, MMP25, VAMP5, ACVRL1, FLI1, CAV1, POLR1E, ETV4, EXO1, ADAMTS12, TFAP2A, PCDHGA2, NOP53, SHISA2, BCL7A, CCNA2, PLEKHM1, EFEMP2, S100A4, DOCK4, LAMC2, GPR176, AMPH, RGS5, CBR1, TSPAN14, NR5A2, SGK1, B4GALT1, WNT2B, TRIM16, FAM43A, SCN2B, MPPED2, NREP, CYP39A1, BLM, FHOD3, TAFA5, CHTF18, TACC3, NIPAL2, LDAF1, LGALS3, SMPD1, CYP4V2, PDE5A, IGFBP6, TNFRSF19, ECHDC2, ENO2, ABCB4, HBEGF, DHFR, NSMCE1, TYMP, PLCB1, NFATC2, ARL2BP, STMN2, RRAD, ZNF562, MATN2, GLIPR1, APOO, ABI3BP, DBF4, CEP72, TROAP, C2orf66, MNMIP1, EEPD1, KANK1, EXTL1, FBXO6, TRIM25, PEX5L, LIG1, RASSF2, POU3F3, ZNF395, SLC19A1, PPFIA4, DBNDD1, PLPP2, BGN, PCOLCE, VSIR, CHAF1A, PREX1, TRAF3IP3, XYLT1, MKI67, NMNAT2, LYNX1, EDN1, SPC24, STOML1, LRRC15, FLRT3, CNN1, RAB23, PPP1R11, PLPP3, CXXC4, PODN, PTPRE, SLITRK6, TNFRSF10B, ZIC2, AQP1, AIG1, SLC6A17, TMEM160, LIN7A, PLPPR3, LDOC1, PRICKLE4, MAST4, RASSF7, KCNK3, STIL, AGTPBP1, NCAPG, EZH2, GPC5, PLAT, LRATD2, INAFM2, CKAP2L, RND3, ARHGAP39, ANGPT1, TIPARP, CPXM2, NFIL3, COL13A1, KLF9, PPFIBP2, STXBP6, KATNB1, DIRAS1, FIBCD1, NEK2, MYOCD, CH25H, GALNT15, ANKRD36C, MYC, GLUL, CCN4, FABP5, STXBP2, DMRTA1, ZXDA, BRIP1, ABCA7, SIRAL2, PRPS1, HS6ST1, PNMA2, GSTM1, PENK, FN1, RNASE1, NEFH, FILIP1L, PCLAF, STARD4, RARB, TNFRSF1B, NOX4, PCDHGC5, CCDC102B, ABI3, KCNC3, ADAMTSL5, B3GALT5, PDPN, PLEKHA4, C19orf47, NIBAN1, TIAM2, ARHGAP29, CDCA5, DENND3, CRISPLD2, ZNF365, POR, RASD1, TGFBR2, SPIRE2, CDC25B, RDH10, NSD2, CSDC2, ANKRD36, PAMR1, ZNF717, LRRC17, PRRX1, SGO2, ITGA6, TP53I11, SKIL, ARHGAP18, ISYNA1, FZD5, LCN9, NKX3-2, FOSL1, SCHIP1, OSBPL9, MSC, ABL2, LMOD1, COL17A1, NDRG1, CPNE7, CDC20, GSN, FBXL19, RUNX3, KNSTRN, RGL3, MOCOS, ST3GAL6, FUOM, WNK3, OR7D2, PARD3B, GOLGA8A, SOCS3, PDE7A, C19orf81, NAV2, GALNT18, PCDHA10, GRIA1, TRIP13, ELAPOR2, NTM, TOX, MATN3, EMP2, IHO1, NFE2L3, TOR1AIP1, TMEM59L, SGCE, WNT16, TEF, ACOT2, KCNA6, COX7A1, COL18A1, MAML3, SNX25, GALNT7, DPP7, STK33, ASAP2, NPAS1, DGLUCY, DCLRE1B, GDF5, PCDHA2, DTL, ZSCAN31, PCDHB16, VCAM1, KIF18B, TREX1, LAMTOR5, KIF15, OPLAH, NLRX1, GPC6, PNMA8A, ACTN4, CYP19A1, JCAD, TRANK1, TBC1D4, PLEKHG4B, PNPLA7, RASL12, PCYT1B, KCNMA1, APOL6, ITPRIP, CDK16, ABCC4, PLXDC1, TUBA4A, LMNB1, THBS2, FOXQ1, SYNPO2, ANKRD29, MCAM, CDKN1C, BRI3BP, FMO3, CIDEA, LGALSL, KIF5A, ALDH2, RAB3IL1, ZNF680, CDT1, CCN5, ATP8B4, DAAM2, CTSA, TFPI, NNMT, PRAG1, RXRA, FBXL14, JAM2, EYA2, AURKB, PDZRN3, FURIN, NDC80, BLK, B3GNT8, PIGP, WWC1, STC2, CDH10, PPM1M, CRYAB, PGAM1, TNFSF15, DPYD, SHROOM4, GPRC5B, PPARGC1B, LEPR, CDK2, GIPC3, SLC2A12, SULT1C2, SATB2, KATNAL1, TOX2, HSPB8, ARHGAP11A, CACNA2D3, MLLT3, KCNK1, THUMPD3, SLC16A13, ICAM5, TCEA3, AFF3, AMH, CKS2, JAZF1, ALDH5A1, CXCL1, PCDHB8, PSCA, MMP2, MEIS2, RARRES1, PDLIM1, NCOR2, SMC5, RNF150, ST6GALNAC5, EN1, CNKSR3, KIRREL3, KIAA1671, FBXO41, CAVIN3, LRRTM1, ACVR1, DUSP4, S1PR1, ZNF185, GNAZ, ACSS1, RBM43, SPATS2, PLEKHF1, IDH1, EPHA2, BCHE, BLVRB, EPSTI1, KIF20B, B3GLCT, MROH9, ESPNL, C5orf46, CYBRD1, TTYH1, FOXL1, FGF14, ME1, TRIM62, SLC46A3, NTF4, PRSS3, CENPE, SLC7A11, PTER, GALNT10, PRNP, NYAP1, CHRD, SPON2, TGFBI, BNIP3, SPOCK3, NCAPD3, RNH1, PLAAT4, NDRG2, NOTCH1, FTH1, NOVA1, UHRF1, XRCC2, PHETA2, PTPRB, CD70, UBE2L6, SIX2, WNT7B, FOXF1, CD55, SORBS2, SULT1C4, TMEM120A, CNTNAP3, PACC1, SSR3, MYBL1, MMP3, NUF2, ZNF219, THRB, SCAMP5, CASKIN1, SSH3, CALHM2, STMN1, HTRA3, HSPA2, TRHDE, BCAT1, NPEPL1, B3GNT5, PLXDC2, ALDH1A1, RAMP1, AK5, TMSB15A, PLAC9, GGH, KSR1, GABRA5, NLRP2, EDNRA, NINJ1, LURAP1L, LAMA3, QPCT, FRY, GREM2, APOL1, MCM4, EPN2, PLCL2, COL5A2, DCT, EFNB3, NTSR1, PGF, TAGLN3, FANCI, ANP32E, CTHRC1, SRR, RFC5, POLA2, NDFIP2, CYP27C1, BEX4, CLN8, EFHC2, SNTB1, SCG2, CFLAR, COL4A4, GPNMB, RTKN2, TRPC3, HSPA1B, SHH, FEN1, STAT6, NPTX1, C1R, IGFN1, MYEOV, EVI5L, FNDC10, NCKAP5, PCBP3, TBC1D19, COL4A5, KNTC1, OSBP2, CELSR2, ALDH1A3, ZFHX3, KCNS3, ANXA4, BIRC5, ARRB1, RASL10B, ASAP3, SEMA3B, DIPK2A, CADM2, FMNL2, POTEF, STAT1, RUNX1T1, ST6GAL2, ADGRG1, RBPJ, MDK, PARVB, PLCB4, ATP10D, TMEM47, GPRASP1, CBLB, MYOM3, PRR16, PLXNA4, PTGER2, SPSB2, LYSMD2, SLC4A4, FBXO2, TP53INP2, HIF3A, CHI3L2, CAMSAP1, PSMB10, SALL1, PODNL1, ABCA1, RGS4, LMNA, PRDM8, PPIF, SRGAP3, NT5DC2, PCDHB4, ZDHHC13, IFI35, PLEKHG5, TBL1XR1, CADM4, KIAA1614, RNF157, NAALADL1, PIR, HSPH1, CELSR3, GHDC, EPB41L1, CD9, COL4A6, RCN3, SMC2, NLK, KIF26A, DAGLA, PKP2, CLDN23, SULT4A1, GBP1, CGAS, CTPS2, DTX3L, ELAVL2, LIPG, FUT8, ADAMTS14, GINS2, DDIT4, TUBB2B, FES, CTXN1, RIPOR3, BICC1, LAPTM4B, COL10A1, ADRA2A, MEGF10, TBC1D8, CACNG7, RCAN3, FBXO16, IRAG1, HHIPL1, PARP10, EPB41L4B, KIF26B, JDP2, SH2D3C, DCK, SPRY4, IFITM2, ADAMTS18, TGFBR3, CYGB, PAG1, OAS3, SPRY2, SINHCAF
